Paper: PMC6749077
Gene lists read by software from the paper's tables and supplementary files (Rummagene). Names were converted to human gene symbols, whatever the organism studied; row order is not kept.

Column: Data_Sheet_1.docx-0-KIR_HLA
Caption: the HLA-C1, HLA-C2, and Bw4 epitopes, indicating that they were educated on these KIRs (**Supplementary Table S1**)  Click here for additional data file
Genes (8): KIR3DS1 KIR2DS1 KIR2DS2 KIR2DL3 KIR2DS3 KIR2DL2 KIR3DL1 KIR2DL1
